Paper: PMC4527799
Gene lists read by software from the paper's tables and supplementary files (Rummagene). Names were converted to human gene symbols, whatever the organism studied; row order is not kept.

Column: ccr30003-0570.nxml--Gene
Caption: had a normal karyotype. Further investigation with an array-based comparative genomic hybridization analysis, using **1**  Genes included within the duplicated region. The genes involved in the duplicated area are listed with corresponding OMIM accession number. The role of the gene is listed. When available, a reference to the literature is described in the last columnANK1MYST3AP3M2PLATIKBKBPOLBDKK4VDAC3SLC20A2CBorf40CHRNB3CHRNA6THAP1RNF170HOOK3FNTAFLJ23356HGSNATA26A1
Genes (17): THAP1, VDAC3, ANK1, POTEA, CHRNA6, IKBKB, SLC20A2, KAT6A, FNTA, PLAT, POLB, DKK4, CHRNB3, AP3M2, HGSNAT, RNF170, HOOK3
